Paper: PMC11799743
Gene lists read by software from the paper's tables and supplementary files (Rummagene). Names were converted to human gene symbols, whatever the organism studied; row order is not kept.

Column: mmc1.docx-0-Gène
Genes (9): ARFGEF1 CDH11 GABRA5 GRIA1 GRIK2 GRIN2A NR3C1 SATB2 WNT5A
